Gene lists read by software from the paper's tables and supplementary files (Rummagene). Names were converted to human gene symbols, whatever the organism studied; row order is not kept.

Genes (185): SLC10A3 SLC10A7 SLC11A1 SLC11A2 SLC12A2 SLC12A4 SLC12A6 SLC12A7 SLC12A8 SLC12A9 SLC15A3 SLC15A4 SLC16A1 SLC16A10 SLC16A14 SLC16A2 SLC16A4 SLC16A5 SLC16A9 SLC17A5 SLC17A9 SLC18B1 SLC19A1 SLC19A2 SLC1A1 SLC1A3 SLC1A4 SLC1A5 SLC20A1 SLC20A2 SLC22A17 SLC22A23 SLC22A3 SLC23A2 SLC24A1 SLC24A3 SLC25A1 SLC25A10 SLC25A11 SLC25A12 SLC25A13 SLC25A16 SLC25A17 SLC25A19 SLC25A22 SLC25A23 SLC25A24 SLC25A25 SLC25A26 SLC25A28 SLC25A29 SLC25A3 SLC25A32 SLC25A33 SLC25A36 SLC25A37 SLC25A38 SLC25A39 SLC25A4 SLC25A40 SLC25A42 SLC25A43 SLC25A44 SLC25A45 SLC25A46 SLC25A5 SLC25A6 SLC26A11 SLC26A2 SLC26A3 SLC26A6 SLC27A1 SLC27A3 SLC27A4 SLC27A5 SLC29A1 SLC29A2 SLC2A1 SLC2A10 SLC2A11 SLC2A13 SLC2A3 SLC2A5 SLC2A6 SLC2A8 SLC30A1 SLC30A2 SLC30A5 SLC30A6 SLC30A7 SLC30A9 SLC31A1 SLC31A2 SLC33A1 SLC35A1 SLC35A2 SLC35A3 SLC35A4 SLC35A5 SLC35B1 SLC35B3 SLC35B4 SLC35C1 SLC35D1 SLC35D2 SLC35E1 SLC35E3 SLC35E4 SLC35F2 SLC35F5 SLC35F6 SLC35H1 SLC36A1 SLC36A4 SLC37A1 SLC37A2 SLC37A3 SLC37A4 SLC38A1 SLC38A10 SLC38A2 SLC38A5 SLC38A6 SLC38A7 SLC38A9 SLC39A1 SLC39A10 SLC39A11 SLC39A13 SLC39A14 SLC39A3 SLC39A4 SLC39A5 SLC39A6 SLC39A7 SLC39A8 SLC39A9 SLC3A2 SLC40A1 SLC41A1 SLC41A2 SLC41A3 SLC43A2 SLC43A3 SLC44A1 SLC44A2 SLC44A3 SLC44A4 SLC45A3 SLC45A4 SLC46A3 SLC48A1 SLC4A11 SLC4A2 SLC4A4 SLC4A7 SLC4A8 SLC50A1 SLC51B SLC52A2 SLC52A3 SLC5A1 SLC5A3 SLC5A6 SLC67A1 SLC6A6 SLC6A8 SLC7A1 SLC7A11 SLC7A2 SLC7A5 SLC7A6 SLC7A7 SLC7A8 SLC8A1 SLC8B1 SLC9A1 SLC9A2 SLC9A7 SLC9A8 SLC9A9 SLCO2A1 SLCO2B1 SLCO3A1 SLCO4A1
Column: mmc1.xlsx-Table_S1-Table_S1_Basic_information_of_SLC_family_genes_included_in_the_current_study
Caption: Multimedia component 1

Genes (5): SLC2A1 SLC35A3 SLC44A4 SLC67A1 SLC6A8
Column: mmc1.xlsx-Table_S2-Table_S2_The_role_of_tumor_cell-_enriched_SLC_transporters_genes_included_in_the_current_study
Caption: Multimedia component 1

Genes (2344): A1CF A2M ABCA1 ABCA6 ABCA8 ABHD17C ABI3BP ABLIM3 ACE2 ACKR1 ACKR3 ACOT11 ACP5 ACSL1 ACSL5 ACSM3 ACSS1 ACSS2 ACSS3 ACTA2 ACTC1 ACTG2 ACTN1 ACVR1 ACVR1B ADA2 ADAM12 ADAM19 ADAM28 ADAM8 ADAMTS1 ADAMTS12 ADAMTS2 ADAMTS5 ADAMTS6 ADAMTSL4 ADAP2 ADARB1 ADGRA2 ADGRD1 ADGRE2 ADGRF5 ADGRL2 ADGRL4 ADH1B ADH1C ADH6 ADIPOQ ADORA2B ADORA3 ADRB2 AEBP1 AGMAT AGR2 AGTR1 AHCY AHCYL2 AHNAK AHNAK2 AIF1 AIFM3 AIM2 AKAP1 AKAP12 AKAP13 AKAP19 AKR1B1 AKR1B10 AKT3 ALDH1A3 ALDH1L2 ALOX5 ALOX5AP ALPK2 AMIGO2 AMOTL1 ANGPTL1 ANGPTL2 ANK2 ANKEF1 ANKRD22 ANKRD29 ANKRD40CL ANKRD44 ANKRD50 ANKRD6 ANKS4B ANO1 ANO9 ANOS1 ANTXR1 ANTXR2 ANXA1 ANXA13 ANXA5 ANXA6 AOC1 AOC3 AP1M2 AP1S2 APBB1IP APBB2 APIP APLNR APOBEC1 APOBEC3B APOBEC3G APOC1 APOD APOE APOL1 APOL3 AQP1 AQP8 AQP9 AREG ARFGEF2 ARFGEF3 ARHGAP23 ARHGAP24 ARHGAP25 ARHGAP29 ARHGAP30 ARHGAP31 ARHGAP44 ARHGAP9 ARHGDIB ARHGEF6 ARL14 ARL4C ARLN ARMCX1 ARMCX2 ARRDC3 ARSL ASB2 ASCL2 ASF1B ASL ASNS ASPN ASS1 ATF3 ATL1 ATL3 ATOH1 ATP10A ATP10B ATP10D ATP1A2 ATP2B4 ATP2C2 ATP5MC1 ATP6V1B2 ATP7B ATP8B1 ATP8B2 ATP8B4 ATXN1 AUNIP AURKA AURKB AUTS2 AVL9 AXIN2 AXL B3GALNT1 B3GNT3 B4GALNT3 BAG2 BASP1 BCAS1 BCAT1 BCHE BCL11A BCL2A1 BCL2L14 BCL2L15 BCL6 BDH1 BEST2 BEX3 BEX4 BGN BHLHE22 BHLHE41 BHMT2 BICC1 BICD2 BICDL2 BIRC5 BLVRA BMP1 BMPR1B BMPR2 BNC2 BNIP2 BNIP3L BOC BORA BPGM BRCA1 BRCC3 BRI3BP BRIP1 BSPRY BST2 BTK BTN3A3 BTNL3 BTNL8 BUB1 BUB1B C11orf96 C14orf132 C16orf54 C1QA C1QB C1QC C1QTNF3 C1QTNF6 C1R C1RL C1S C1orf162 C1orf210 C1orf216 C1orf54 C2CD4A C3 C3AR1 C3orf80 C5AR1 C5orf46 C6orf136 C7 C8orf33 C8orf88 C9orf152 C9orf40 CA1 CA12 CA4 CACNA1D CACNA2D1 CADM1 CALB2 CALCRL CALD1 CALHM2 CALHM5 CALHM6 CALML4 CALU CAMSAP2 CAMSAP3 CAP2 CAPN5 CAPRIN2 CARD6 CARD8 CARMIL1 CASP5 CASP6 CASQ2 CAV1 CAV2 CAVIN1 CAVIN2 CAVIN3 CBLC CBX6 CCBE1 CCDC102B CCDC3 CCDC69 CCDC71L CCDC8 CCDC80 CCDC88A CCDC9B CCL13 CCL18 CCL19 CCL2 CCL20 CCL21 CCL28 CCL4 CCL5 CCL8 CCN1 CCN2 CCN4 CCN5 CCNA2 CCNB1 CCNB2 CCNE1 CCNE2 CCR1 CCR2 CCR5 CD109 CD14 CD163 CD2 CD200 CD209 CD24 CD248 CD274 CD300A CD300LF CD320 CD36 CD37 CD4 CD48 CD52 CD53 CD59 CD69 CD72 CD74 CD83 CD84 CD86 CD8A CD93 CDC20 CDC25A CDC25C CDC42EP3 CDC42EP5 CDC45 CDC50B CDC6 CDCA3 CDCA5 CDCA7 CDCA8 CDH1 CDH11 CDH17 CDH19 CDH5 CDHR1 CDHR2 CDHR5 CDK1 CDK14 CDKN1C CDKN2B CDKN3 CDO1 CDS1 CDT1 CDX1 CDX2 CDYL2 CEACAM1 CEACAM5 CEACAM6 CEACAM7 CEBPA CENPK CENPM CENPN CENPV CEP55 CEP85L CERCAM CERS6 CES2 CES3 CFAP263 CFD CFH CFHR2 CFI CFL2 CFTR CHDH CHEK2 CHI3L1 CHL1 CHMP4C CHN1 CHN2 CHP2 CHRDL1 CHRDL2 CHRNA3 CHST11 CHST15 CHST3 CHSY1 CHSY3 CILP CISD3 CITED2 CKAP2 CKB CKMT2 CKS2 CLCA1 CLCA4 CLCN2 CLCN3 CLDN3 CLDN4 CLDN5 CLDN7 CLDN8 CLEC10A CLEC11A CLEC12A CLEC1A CLEC2B CLEC4A CLEC4E CLEC5A CLEC7A CLIC2 CLIC4 CLIP1 CLIP3 CLIP4 CLMP CLRN3 CLU CMAS CMKLR1 CMTM3 CMTM4 CMTM8 CNIH3 CNN1 CNN3 CNNM4 CNPY4 CNRIP1 CNTN4 CNTNAP1 COA3 COL10A1 COL11A1 COL12A1 COL14A1 COL15A1 COL16A1 COL18A1 COL1A1 COL1A2 COL3A1 COL4A1 COL4A2 COL5A1 COL5A2 COL5A3 COL6A1 COL6A2 COL6A3 COL8A1 COL8A2 COLEC12 COMP COMTD1 COPZ2 CORO2A COX7A1 COXFA4L3 CP CPA3 CPE CPEB4 CPED1 CPNE8 CPQ CPVL CPXM1 CPXM2 CRACR2A CREBRF CREM CRIP2 CRISPLD1 CRISPLD2 CRTAM CRYAB CRYM CSF1R CSF2RB CSGALNACT1 CSGALNACT2 CSRP1 CSRP2 CST6 CST7 CSTA CTH CTHRC1 CTSB CTSD CTSF CTSK CTSL CTSO CTSV CTSZ CTTNBP2 CX3CL1 CXADR CXCL10 CXCL11 CXCL12 CXCL13 CXCL9 CXCR4 CYB5B CYBB CYBRD1 CYGB CYLD CYP1B1 CYP2B6 CYP2J2 CYP2S1 CYP4F12 CYP7B1 CYRIA CYS1 CYSLTR1 CYTH4 CYTIP CYTL1 CYYR1 DAAM2 DACH1 DACT1 DACT3 DAPK1 DAPK2 DBF4 DBN1 DCBLD1 DCBLD2 DCHS1 DCLK1 DCN DCTPP1 DDAH1 DDC DDR2 DDX60L DEFA6 DEGS1 DEGS2 DENND5A DEPDC1 DEPDC1B DEPP1 DES DGAT1 DHCR24 DHCR7 DHRS11 DHRS13 DIAPH3 DIO2 DIP2C DIXDC1 DKK2 DKK3 DLC1 DLGAP5 DMBT1 DMXL2 DNA2 DNAAF9 DNAJA3 DNAJB4 DNAJB5 DNAJC6 DNMBP DOCK10 DOCK11 DOCK2 DOCK4 DOCK8 DOK2 DOK3 DOK4 DOK5 DOP1B DPEP1 DPEP2 DPT DPYD DPYSL2 DPYSL3 DRAM1 DSE DSEL DSN1 DST DTL DTX3 DTYMK DUOX2 DUOXA2 DUSP1 DUSP10 DUSP4 DUSP5 DYSF DZIP1 E2F2 E2F8 EBF1 EBP ECE2 ECM1 ECM2 ECRG4 ECSCR EDIL3 EDN3 EDNRA EFEMP1 EFEMP2 EFHD1 EFNA2 EFNA4 EFS EGR1 EGR2 EGR3 EHBP1 EHD2 EHF EID1 EIF6 ELAPOR1 ELAVL2 ELF3 ELK3 ELL2 ELL3 ELMO1 ELMO3 ELN ELOVL5 ELOVL7 EMCN EMILIN1 EMILIN2 EML1 EMP1 EMP3 ENG ENO2 ENOX1 ENPEP ENPP2 ENPP3 ENTPD1 ENTPD5 ENTPD6 EOGT EOMES EPB41L3 EPB41L4B EPB41L5 EPCAM EPHA3 EPHB2 EPHB3 EPHX2 EPN3 EPS8L3 EPYC ERBB3 ERCC6L ERG ERMN ERP27 ERRFI1 ESAM ESPN ESRP1 ESRRA ETHE1 ETS1 ETS2 ETV1 ETV4 ETV5 EVA1A EVI2A EVI2B EVL EXO1 EXPH5 EZH2 F13A1 F2R F2RL1 F5 F8 FA2H FAAH FABP1 FABP4 FAM107B FAM110B FAM110C FAM114A1 FAM117B FAM13B FAM13C FAM171A1 FAM171B FAM20A FAM20C FAM229B FAM241A FAM3D FANCD2 FAP FAR2 FAS FBLN1 FBLN2 FBLN5 FBN1 FBXL22 FBXL5 FBXL7 FBXO32 FCER1G FCGBP FCGR2A FCGR2B FCGR2C FCGR3B FCHSD2 FCN1 FDCSP FEN1 FER FERMT2 FERMT3 FEZ1 FFAR4 FGD5 FGD6 FGF1 FGF13 FGF2 FGF7 FGFR1 FGFR3 FGFR4 FGGY FGL2 FGR FHDC1 FHIP2A FHL1 FIBIN FIGNL1 FILIP1 FILIP1L FITM2 FKBP14 FKBP7 FLI1 FLNA FMNL3 FMO1 FMO2 FMO5 FMOD FN1 FNBP1 FNDC1 FOLR2 FOSB FOXA2 FOXA3 FOXD2 FOXM1 FOXO1 FPR1 FPR3 FRAT2 FRK FRMD4A FRMD6 FRY FRYL FSCN1 FST FSTL1 FSTL3 FUT2 FUT3 FUT4 FUT6 FXYD1 FXYD3 FXYD6 FYB1 FYN FZD1 FZD4 FZD5 FZD7 G0S2 GABARAPL1 GADD45B GALE GALNT12 GALNT15 GALNT3 GALNT6 GALNT7 GAS1 GAS2L3 GAS7 GASK1B GATA3 GATA6 GATM GBP1 GBP2 GBP4 GBP5 GCG GCNT2 GDF15 GDPD3 GEM GFPT1 GFPT2 GGH GGT5 GGT6 GGTA1 GIMAP1 GIMAP4 GIMAP6 GIMAP7 GIMAP8 GINS1 GINS2 GINS4 GIPC2 GIT2 GJA1 GJA5 GJB1 GJB2 GJC1 GK5 GLB1L2 GLCE GLIPR1 GLIPR2 GLIS2 GLIS3 GLOD5 GLRB GLT8D2 GM2A GMDS GMFG GMNN GNA15 GNAI1 GNAI2 GNAL GNB4 GNB5 GNG11 GNG2 GNG4 GOLGA8N GOLM1 GPA33 GPC6 GPD1L GPM6A GPM6B GPNMB GPR137B GPR143 GPR15LG GPR160 GPR171 GPR176 GPR183 GPR34 GPR35 GPR65 GPR68 GPR84 GPRASP1 GPRC5C GPSM1 GPSM2 GPT2 GPX2 GPX3 GPX7 GPX8 GRAMD2A GRB7 GREM1 GRHL2 GRM8 GRP GRTP1 GSAP GSDME GSE1 GSN GSS GUCA2A GUCY1A1 GUCY1B1 GUCY2C GULP1 GXYLT2 GYPC GZMH GZMK HACD1 HACD4 HACL2 HADH HAMP HAND1 HAS2 HAVCR2 HCFC1R1 HCFC2 HCK HCLS1 HCST HDAC9 HDGFL3 HDHD3 HECTD2 HECW2 HEG1 HELLS HENMT1 HEPACAM2 HEPH HERC5 HES4 HES6 HEY1 HHEX HHLA2 HIC1 HIF1A HIP1 HIRA HJURP HK2 HK3 HKDC1 HLA-DMA HLA-DMB HLA-DOA HLA-DPA1 HLA-DPB1 HLA-DQB1 HLA-DRA HLA-DRB1 HLX HMCN1 HMGCS2 HMMR HMOX1 HNF1B HNF4A HNF4G HOMER3 HOOK1 HOOK3 HOPX HOXA13 HOXB13 HOXB2 HOXB9 HOXC6 HOXD8 HP HPDL HPGDS HR HRCT1 HS3ST2 HS3ST3A1 HSD11B1 HSD11B2 HSD17B6 HSDL2 HSPA2 HSPA6 HSPB1 HSPB2 HSPB6 HSPB7 HSPB8 HSPG2 HTR2B HTRA1 HTRA3 HUNK HYCC1 ICAM1 ID1 ID4 IDO1 IDS IFFO1 IFI16 IFI44 IFI44L IFI6 IFIT1 IFIT2 IFIT3 IFIT5 IGDCC4 IGF1 IGFBP3 IGFBP4 IGFBP5 IGFBP6 IGFBP7 IGFL2 IGSF6 IHH IKBIP IL10RA IL15 IL16 IL17RB IL18BP IL1R1 IL1RN IL21R IL22RA1 IL4I1 IL6 IL6ST IL7R ILDR1 ILK IMPA2 INAFM1 INHBA INHBB INMT INPP4A IP6K2 IRAG1 IRAK3 IRS1 ISG15 ISLR ISM1 ISX ITGA1 ITGA11 ITGA4 ITGA5 ITGA7 ITGAL ITGAM ITGAV ITGAX ITGB2 ITGBL1 ITK ITM2A ITM2C ITPKB ITPR1 ITPRIP IYD JAK2 JAK3 JAM2 JAM3 JAZF1 JCAD JPH1 KALRN KANK2 KANK4 KAT2B KATNAL1 KBTBD11 KCND3 KCNE3 KCNE4 KCNJ8 KCNK5 KCNMA1 KCNMB1 KCNN3 KCNQ1 KCTD1 KCTD12 KDF1 KDR KIAA1549L KIF11 KIF15 KIF16B KIF18B KIF20A KIF26B KIF2C KIF4A KIF9 KIRREL1 KLC1 KLF12 KLF2 KLF5 KLF7 KLF9 KLHDC8B KLHL5 KLHL6 KLK1 KLK10 KLK7 KLRD1 KMO KRT20 KRT6A KRT6B KRT7 KRTCAP3 KYNU L3HYPDH LAIR1 LAMA2 LAMA3 LAMA4 LAMB1 LAMB2 LAMC1 LAMC2 LAMP5 LAPTM5 LARGE2 LARS2 LAT2 LATS2 LAYN LBH LCK LCN2 LCP1 LCP2 LDB2 LDOC1 LEF1 LEFTY1 LEPROT LGALS1 LGALS4 LGMN LGR5 LHFPL2 LHFPL6 LILRB1 LILRB2 LILRB3 LILRB4 LIMCH1 LIMS2 LIPA LIX1L LLGL2 LMCD1 LMNB1 LMO2 LMO3 LMO4 LMOD1 LNX1 LOC728392 LOX LOXL1 LOXL2 LPAR1 LPAR6 LPL LPP LPXN LRATD1 LRCH2 LRG1 LRP12 LRP4 LRP8 LRR1 LRRC15 LRRC17 LRRC19 LRRC31 LRRC32 LRRC66 LRRC75A LRRK2 LRRN4CL LSAMP LSP1 LST1 LTBP1 LTBP2 LTBP3 LUM LXN LY86 LY96 LYPD8 LYST LYVE1 LYZ MAB21L2 MACF1 MACIR MACROD1 MAD2L1 MAF MAFB MAGEH1 MAGI2 MAMDC2 MAN1C1 MANSC1 MAOA MAOB MAP1A MAP1B MAP2K6 MAP3K3 MAP3K7CL MAP3K8 MAP4K4 MAP7 MAP7D1 MAP7D2 MAP9 MAPK13 MARCO MARS2 MARVELD2 MARVELD3 MATN3 MATR3 MCAM MCC MCEMP1 MCM10 MCM2 MCM4 MCM7 MCRIP2 MCTP1 MCTP2 MDFIC MECOM MEDAG MEF2A MEF2C MEIS1 MEIS2 MELK MEOX2 MEP1A MFAP2 MFAP4 MFAP5 MFGE8 MFNG MFSD1 MGAT4B MGP MICU3 MINDY2 MIS18A MISP MITF MKI67 MLEC MLLT11 MMEL1 MMP11 MMP13 MMP14 MMP19 MMP2 MMP9 MMRN1 MMRN2 MN1 MND1 MNDA MOCS3 MOGAT2 MOGAT3 MOXD1 MPC2 MPDZ MPEG1 MPST MR1 MRAP2 MRAS MRC1 MRC2 MRGPRF MS4A1 MS4A12 MS4A4A MS4A6A MS4A7 MS4A8 MSN MSR1 MSRB3 MT1X MT2A MTCL1 MTFR2 MTMR9 MUC12 MUC13 MUC20 MUC3B MX1 MX2 MXRA5 MXRA7 MXRA8 MYADM MYB MYBL2 MYC MYCT1 MYH10 MYH11 MYH14 MYL9 MYLK MYO1A MYO1D MYO1F MYO5A MYO5B MYO5C MYO7B MYOCD MYOF MYRIP NAGK NANS NAP1L3 NAP1L5 NARS2 NAT2 NAV1 NAV3 NBEA NCAPD2 NCAPG2 NCAPH NCF1 NCF2 NCKAP1L NCOR2 NCR3LG1 NDFIP2 NDN NEBL NEDD4L NEGR1 NEK2 NEK3 NEK7 NELFCD NEXN NFE2L3 NFIC NGEF NHERF1 NHSL1 NHSL2 NIBAN1 NID1 NID2 NIN NINJ2 NKG7 NKX3-2 NLGN4X NLRC3 NLRP1 NNMT NOL4L NOSTRIN NOTCH2 NOTCH3 NOX1 NOX4 NOXO1 NPL NPR3 NQO1 NR1I2 NR2F1 NR2F2 NR3C1 NR3C2 NR4A3 NR5A2 NRARP NREP NRK NRP1 NRP2 NRROS NSUN7 NT5E NUAK1 NUDT15 NUDT7 NUF2 NUP62CL NXN NXPE1 NXPE4 OAS2 OBSL1 OCLN ODC1 OGFRL1 OGN OIP5 OLFM4 OLFML1 OLFML2B OLFML3 OLR1 OMD ORC1 ORC6 OSBPL1A OSBPL2 OSBPL8 OSCAR OSMR OSR1 OSTM1 OTULINL OVOL1 OVOL2 OXGR1 P2RX7 P2RY13 P2RY14 P3H1 P4HA3 PABPC4L PAICS PALLD PALMD PAM PANK1 PANX1 PAPLN PAPPA PAQR5 PAQR8 PARD6B PARD6G PARM1 PARPBP PARS2 PARVG PATJ PBLD PBX3 PBXIP1 PCDH17 PCDH7 PCDHB14 PCDHB16 PCDHB7 PCED1B PCK1 PCOLCE PCOLCE2 PCSK5 PDE10A PDE1A PDE2A PDE4B PDE4DIP PDE5A PDE9A PDGFC PDGFD PDGFRA PDGFRB PDGFRL PDHA1 PDK4 PDLIM2 PDLIM3 PDLIM4 PDLIM7 PDP2 PDPN PDSS1 PDZK1IP1 PDZRN3 PDZRN4 PEA15 PECAM1 PEG3 PER3 PFKFB2 PFKFB3 PGCKA1 PGM5 PGR PHB1 PHF21A PHGR1 PHLDA1 PHLDA3 PHLDB2 PHTF2 PI15 PIAS3 PIEZO2 PIGR PIGU PIGZ PIK3AP1 PIK3CA PIK3CD PIK3CG PIK3R5 PILRA PIP4K2A PIP5K1B PITX2 PJA2 PKD2 PKIA PKP2 PKP3 PLA1A PLA2G12B PLA2G4A PLA2G4C PLA2G7 PLAAT3 PLAAT4 PLAGL2 PLAT PLAU PLAUR PLCB4 PLCE1 PLCG2 PLCL1 PLCL2 PLD3 PLEK PLEKHA6 PLEKHG6 PLEKHH1 PLEKHH2 PLEKHO1 PLEKHO2 PLK1 PLK2 PLK4 PLN PLOD2 PLP1 PLPP1 PLPP2 PLPP3 PLPP4 PLPPR4 PLS1 PLS3 PLSCR4 PLTP PLXDC1 PLXDC2 PLXNC1 PLXND1 PMM2 PMP22 PNLIPRP2 PNMA1 PNMA2 PNMA8A PNPLA4 PODN PODXL POF1B POFUT1 POFUT4 POGLUT2 POLE2 POLR3K POPDC1 POPDC2 POSTN PPARG PPARGC1A PPFIBP1 PPFIBP2 PPM1H PPM1K PPM1M PPP1R12A PPP1R12B PPP1R14A PPP1R14C PPP1R14D PPP1R16A PPP1R18 PPP1R1B PPP1R3C PPP3CB PRAC1 PRAF2 PRDM1 PRDM6 PRDX5 PRELID2 PRELID3B PRELP PREP PREX1 PRF1 PRICKLE1 PRICKLE2 PRIM1 PRIMA1 PRKAB1 PRKAB2 PRKAR2B PRKCB PRKCH PRKCZ PRKD1 PRKG1 PRLR PRNP PROM1 PROS1 PROSER1 PRR15 PRR15L PRR16 PRRX1 PRSS16 PRSS3 PRSS8 PRXL2B PRXL2C PSAP PSMG1 PTAFR PTBP2 PTCH1 PTCHD1 PTGDS PTGER3 PTGIS PTGS1 PTGS2 PTHLH PTPN14 PTPN22 PTPN3 PTPRC PTPRM PTPRS PTTG1 PTX3 PUDP PXDC1 PXDN PXMP2 PXMP4 PYGB PYGL QKI QPRT QRSL1 RAB11FIP1 RAB11FIP4 RAB15 RAB23 RAB25 RAB2B RAB31 RAB3B RAB3IP RAB40B RAB40C RAB8B RAC2 RACGAP1 RAD51 RAD51AP1 RAD54B RAI14 RALGAPA2 RAMP1 RAP1GAP RAPGEFL1 RARRES1 RARRES2 RASA3 RASGRP1 RASGRP3 RASIP1 RASL12 RASSF2 RASSF4 RASSF5 RASSF8 RAVER2 RBM43 RBM47 RBMS1 RBMS3 RBP2 RBP7 RBPMS RBPMS2 RCAN1 RCAN2 RCBTB2 RCN3 RCSD1 RDX RECQL REEP3 REG3A RELL1 REPIN1 REPS2 RERG RETNLB RETREG1 RFC3 RFLNB RFTN1 RGCC RGL1 RGMA RGS1 RGS10 RGS16 RGS18 RGS19 RGS2 RGS4 RHOB RHOH RHOJ RHOQ RHPN2 RIIAD1 RILPL1 RIMKLB RLN2 RMI2 RNASE1 RNASE6 RNASEH2A RNF11 RNF114 RNF144A RNF144B RNF150 RNF157 RNF186 RNF217 RNF43 ROBO1 ROBO4 ROCK1 ROR1 ROR2 RORA RPIA RPS6KA2 RPS6KA6 RPS6KC1 RRAD RRAGD RRM2 RSAD2 RSPH1 RSPO3 RTL8C RTN1 RTN4IP1 RUBCNL RUNX1T1 RUNX2 S100A13 S100A4 S100A8 S100A9 S100P S1PR1 S1PR3 SACK1B SACK1F SACS SALL2 SAMD13 SAMD4A SAMD9 SAMD9L SAMHD1 SAMSN1 SAPCD2 SASH1 SASH3 SATB2 SCARF2 SCEL SCG2 SCG5 SCGB2A1 SCN7A SCNN1A SCNN1B SCPEP1 SCRG1 SCRN1 SCUBE2 SDC2 SEC23A SECISBP2L SELE SELENBP1 SELENOM SELL SELP SELPLG SEMA4G SEMA6A SERINC1 SERINC5 SERPINA3 SERPINB2 SERPINB9 SERPINE1 SERPINF1 SERPING1 SERPINH1 SERPINI1 SETBP1 SFRP1 SFRP2 SFRP4 SFXN3 SFXN4 SGCD SGCE SGIP1 SGK1 SGK2 SGO1 SGPP2 SGTB SH2B3 SH2D3C SH3BGRL SH3BGRL2 SH3BP5 SH3PXD2A SH3PXD2B SH3RF2 SH3YL1 SHANK2 SHANK3 SHE SHH SHISA2 SHROOM2 SHROOM3 SI SIAE SIGLEC1 SIGLEC10 SIK1 SIRPA SKA3 SKP2 SLA SLAMF7 SLAMF8 SLC12A2 SLC15A3 SLC16A2 SLC16A4 SLC16A5 SLC16A6 SLC16A7 SLC16A9 SLC19A1 SLC19A3 SLC1A3 SLC22A23 SLC22A5 SLC24A3 SLC25A10 SLC25A15 SLC25A33 SLC26A2 SLC26A3 SLC27A2 SLC28A2 SLC2A3 SLC2A5 SLC31A2 SLC35A3 SLC35B4 SLC35D1 SLC35E4 SLC37A1 SLC38A1 SLC38A6 SLC39A2 SLC39A4 SLC39A5 SLC39A6 SLC39A8 SLC3A1 SLC43A3 SLC44A3 SLC44A4 SLC47A1 SLC51B SLC5A1 SLC5A6 SLC60A1 SLC66A3 SLC7A1 SLC7A2 SLC7A7 SLC8A1 SLC9A9 SLCO2B1 SLCO4A1 SLFN11 SLFN12 SLFN5 SLIT2 SLN SMAGP SMARCA1 SMARCD3 SMC2 SMIM22 SMIM24 SMIM31 SMPD3 SMTN SNAI2 SNED1 SNORC SNX10 SNX18 SNX29 SOAT1 SOBP SOCS3 SOD2 SOWAHA SOX11 SOX17 SOX7 SP100 SPAG1 SPAG5 SPARC SPARCL1 SPART SPATA2 SPC25 SPHK1 SPI1 SPINK1 SPINK4 SPINK5 SPINT1 SPIRE2 SPOCD1 SPOCK1 SPON1 SPP1 SPRR1B SPRR3 SPSB1 SRGAP2C SRGN SRPK1 SRPX SSH1 SSPN ST14 ST3GAL1 ST3GAL5 ST3GAL6 ST6GALNAC1 ST6GALNAC5 ST8SIA1 ST8SIA4 STAB1 STAP2 STARD10 STARD5 STAT1 STAT2 STC1 STEAP4 STIL STK17A STK17B STMN2 STOM STON1 STRBP STX19 STX2 STX3 STXBP6 SUCLG1 SUCNR1 SUGCT SULF1 SULF2 SULT1B1 SUSD6 SVEP1 SVIL SWAP70 SYBU SYDE1 SYNC SYNDIG1 SYNE1 SYNE4 SYNM SYNPO SYNPO2 SYT11 SYT7 TAF4 TAFA5 TAGAP TAGLN TANC2 TBC1D9 TBCEL TC2N TCEA3 TCEAL2 TCEAL3 TCEAL4 TCEAL7 TCF4 TDO2 TEAD1 TEK TENM4 TFCP2L1 TFEC TFF3 TFPI TG TGFB1 TGFB1I1 TGFB2 TGFB3 TGFBR1 TGM2 THBD THBS1 THBS2 THBS3 THBS4 THEM6 THEMIS2 THSD7A THY1 TIAM1 TIE1 TIMM13 TIMP1 TIMP2 TIMP3 TINAG TJP2 TJP3 TK1 TLCD1 TLCD4 TLDC2 TLN1 TLR1 TLR2 TLR4 TLR5 TLR8 TM4SF1 TM4SF4 TM4SF5 TM6SF1 TM9SF4 TMC4 TMC5 TMED6 TMEM100 TMEM106C TMEM119 TMEM125 TMEM140 TMEM141 TMEM144 TMEM158 TMEM171 TMEM177 TMEM200B TMEM204 TMEM238L TMEM255A TMEM263 TMEM273 TMEM35A TMEM38B TMEM45A TMEM45B TMEM47 TMEM52 TMEM54 TMEM63C TMEM97 TMPRSS2 TMPRSS4 TMT1B TMTC1 TMX3 TMX4 TNC TNFAIP2 TNFAIP3 TNFAIP6 TNFAIP8 TNFRSF11A TNFRSF9 TNFSF13B TNFSF4 TNFSF9 TNS1 TNS2 TOM1L1 TOP1MT TOP2A TOR1AIP1 TOX3 TP53INP1 TPBG TPD52 TPM2 TPRN TPSAB1 TPSB2 TPST1 TPX2 TRABD2A TRAF3IP3 TREM1 TREM2 TRIB2 TRIB3 TRIM15 TRIM2 TRIM22 TRIM31 TRIM6 TRIM69 TRIM8 TRIP13 TRNP1 TRPA1 TRPC1 TRPM4 TRPM6 TRPS1 TRPV2 TSC22D3 TSHZ3 TSPAN12 TSPAN18 TSPAN2 TSPAN4 TSPAN6 TSPAN8 TSPYL5 TST TTC22 TTC28 TTC39A TTC7B TTI1 TTK TUBA1A TUBAL3 TUBB2A TUBB6 TUSC3 TWIST1 TWIST2 TWSG1 TXNDC15 TXNIP TYMP TYROBP UBE2C UBE2E2 UBE2Q2 UBE2QL1 UBE2T UCHL1 UGCG UGT2A3 UGT8 ULBP2 USH1C USP54 VAMP5 VASH1 VAT1 VAV3 VCAM1 VCAN VCL VEGFC VGLL3 VIL1 VIM VIP VIPR1 VPS35L VSIG10 VSIG2 VSIG4 VSIR VWF WARS1 WASF1 WBP1L WDR4 WDR47 WDR77 WIPF1 WNK4 WNT2 WWC3 WWTR1 XAF1 XDH XK YAE1 YPEL5 ZBED2 ZBTB16 ZBTB20 ZBTB4 ZBTB47 ZCCHC24 ZDHHC17 ZDHHC23 ZEB1 ZEB2 ZFHX4 ZFP36L1 ZFPM2 ZG16 ZG16B ZMAT3 ZNF25 ZNF281 ZNF304 ZNF331 ZNF362 ZNF367 ZNF423 ZNF512B ZNF521 ZNF532 ZNF57 ZNF618 ZNF677 ZNF703 ZNF704 ZNF823 ZNRF3 ZSCAN18 ZSWIM5 ZWINT ZYX
Column: mmc1.xlsx-Table_S5-Table_S5_Differentially_expressed_genes_in_SLC-S2_cluster
Caption: Multimedia component 1

Paper: PMC10754711
